Source: Rummagene, which extracts columns of genes from supplementary tables. Genes are given as human symbols even where the study used another organism, and not in the table's order.

Genes (9): RICTOR AKT1 FOXO1 PIK3R1 MDM2 PTEN SGK1 RPTOR FOXO3
Column: 41416_2024_Article_2852.nxml-Table_2-Gene

Genes (41): FGF19 NF1 MYC ESR1 AKT3 ARID1A FGFR2 KMT2C PIK3CA NSD3 RAD21 ASXL1 CCND1 CDH1 KRAS EMSY DNMT3A EGFR PTEN KAT6A NTRK1 ZNF703 FGF3 TP53 ERBB2 ZNF217 FGF4 MCL1 EP300 RB1 BRCA1 ARFRP1 BRCA2 MDM2 MAP3K1 MAP2K4 GATA3 AKT1 CHEK2 AURKA FGFR1
Column: 41416_2024_2852_MOESM1_ESM.pdf-0-Supplementary_Table

Genes (46): SPOP CREBBP TOP2A BRIP1 CDKN2A CCNE1 EZH2 MSH6 CHEK1 MUTYH NOTCH1 SF3B1 TBX3 NOTCH2 NBN EPHA3 BTG2 MSH3 CDK12 CDKN1B SPEN AKT2 ERBB3 SMAD4 KDM6A MSH2 JAK2 FANCC BCL2L2 CKS1B MDM4 PIK3C2B CTCF BCORL1 FGFR4 GNAS KMT2D KIT TNFAIP3 LYN CTNNA1 FBXW7 PALB2 SOX2 ATR KDM5C
Column: 41416_2024_2852_MOESM1_ESM.pdf-1-ATM

Genes (46): PBRM1 RASA1 CYLD RAF1 BCL2L1 CEBPA FGF10 CTNNB1 PTCH1 CCT6B PARP1 FAT1 CHD2 CD79B ATRX NOTCH3 SETD2 ERCC4 AMER1 CDK6 RUNX1 TET2 CD274 ERRFI1 NFKBIA PIK3R1 CCND2 ACVR1B CASP8 EBF1 DDR2 SMARCA4 BAP1 RICTOR APC STK11 MYCL CARD11 FANCD2 PRKDC CBFB BLM CDK4 BARD1 FBXO11 EED
Column: 41416_2024_2852_MOESM1_ESM.pdf-2-MYB

Genes (46): MLH1 FGF6 PLCG2 FLCN JAK1 FGF23 NCOR2 IKBKE HDAC1 FH HNF1A MITF PARP2 LRRK2 IRF4 PRKCI PKN1 MRE11 PRDM1 CD274 HGF MLH3 FOXO3 IRS2 PRKAR1A KEL FOXO1 HDAC4 KMT2C LRP1B MAPK3 GRIN2A PRKN NF2 GATA6 PDCD1LG2 KDM5A H3-3A FRS2 GID4 FLT4 KEAP1 POLD1 KMT2A IGF1R GNA13
Column: 41416_2024_2852_MOESM1_ESM.pdf-3-FGF14

Genes (20): RNF43 SMAD3 RAD51B TNFRSF14 SDHC ZNRF3 YEATS4 YES1 RAD51C TTF1 RPTOR ROS1 RECQL4 XRCC2 SOCS1 SMC1A TYRO3 SGK1 TP63 SUFU
Column: 41416_2024_2852_MOESM1_ESM.pdf-4-PRKN

Genes (16): EGFR AKT3 MAP2K4 ERBB2 FGFR1 FGF3 CDKN2A NSD3 CCNE1 ZNF703 ARFRP1 FGF4 KAT6A AURKA ZNF217 BTG2
Column: 41416_2024_2852_MOESM1_ESM.pdf-7-Unnamed_1

Paper: PMC11519601
